Source: Rummagene, which extracts columns of genes from supplementary tables. Genes are given as human symbols even where the study used another organism, and not in the table's order.

Genes (38): LDHA ATP5PO LDHAL6B JUN IFITM1 GPI ALDH1A1 LDHB USP18 ISG15 SDHA IRF7 PGM1 OAS1 ENO2 TPI1 OASL ALDOA CXCL10 ENO3 IFI44L IFI44 IFIT3 COX4I1 IFI27 FOS MDH2 ATP5F1A MX1 PGK1 GAPDH IFI6 ALDH2 IFIT1 PGAM1 ENO1 PKM ATP5F1B
Column: ott-13-6037.nxml--Name
Caption: associated with tumor radioresistance in the IFN/STAT1 pathway is illustrated in Figure 1 and **Table 1**  STAT1-Activated Genes in Tumor RadioresistanceIFNStimulated GenesCXCL10IFI27X-rayIFI44IFI44LIFI6IFIT1IFIT3MMIFITM120IRF7ISG15MCL-1MX1OAS1OASLUSP18Tumor-Associated GenesJUNFOSGlycolysis Pathway-Related GenesALDH1A1ALDH2ALDOAENO1ENO2ENO3GAPDHGPILDHALDHAL6BLDHBPGAM1PGK1PGM1PKM2TPI1Oxidative Phosphorylation-Related GenesATP5A1ATP5OATP5BCOX4I1SDHAMDH2

Paper: PMC7321691
